Paper: PMC12864140
Gene lists read by software from the paper's tables and supplementary files (Rummagene). Names were converted to human gene symbols, whatever the organism studied; row order is not kept.

Column: Data_Sheet_1.pdf-0-Protein
Genes (18): IL10, CCL2, TNFRSF1A, CXCL13, CXCL11, IL3, CCL25, CSF3, CXCL9, CCL1, CCL5, CALCA, IL2, TIMP1, TNFRSF8, IL9, IL13, TNFRSF1B

Column: Data_Sheet_1.pdf-1-Protein
Genes (4): IL13, IL9, IL2, IL3
